Source: Rummagene, which extracts columns of genes from supplementary tables. Genes are given as human symbols even where the study used another organism, and not in the table's order.

Genes (1611): A2ML1, AADACL3, AADAT, ABCA12, ABCA4, ABCA8, ABCA9, ABCC12, ABCC9, ABCG8, ABI3BP, ACAN, ACCSL, ACE2, ACMSD, ACOT12, ACR, ACSBG2, ACSM2A, ACSM2B, ACSM4, ACSM5, ACTC1, ACTL8, ACTN2, ADAD1, ADAM11, ADAM12, ADAM2, ADAM32, ADAM7, ADAMTS14, ADAMTS18, ADAMTS20, ADAMTS8, ADAMTS9, ADAMTSL3, ADCY10, ADCY2, ADGB, ADGRF1, ADGRF5, ADGRG2, ADGRG4, ADGRL2, ADGRV1, ADIG, AFAP1L1, AFP, AGBL1, AGBL4, AGR2, AGXT2, AHRR, AHSG, AICDA, AIF1L, AIPL1, AK7, AK8, AKR1B10, AKR1C2, AKR1D1, ALB, ALDH1A3, ALDH1L1, ALDH1L2, ALDH3A1, ALDH7A1, ALK, ALLC, ALPG, AMBP, AMHR2, ANGPTL2, ANGPTL7, ANHX, ANK2, ANKFN1, ANKRD18B, ANKRD29, ANKRD33, ANKRD34C, ANKRD62, ANO1, ANO2, ANO4, ANTXR1, ANXA13, AOX1, APLN, APOB, AQP2, AQP4, AQP8, AR, ARFGEF3, ARHGAP28, ARHGAP36, ARHGAP40, ARHGEF15, ARHGEF16, ARHGEF25, ARHGEF38, ARID3C, ARL5C, ARMC9, ARNT2, ARR3, ARSF, ARSH, ARSL, ASAP3, ASB9, ASIC2, ASPN, ASS1, ATP10B, ATP13A5, ATP1A2, ATP1B4, ATP5MJ, ATP6V0A4, ATP6V1B1, ATP8A2, AXDND1, B3GALT5, B4GALNT1, B4GALNT2, BAALC, BARHL1, BARX2, BATF2, BCAS1, BCL2A1, BCL6B, BCO1, BDKRB1, BDKRB2, BEND6, BEST3, BHMT, BHMT2, BMP7, BMPER, BMPR1B, BNC1, BPIFA1, BPIFA2, BPIFA3, BPIFB1, BPIFB3, BPIFB4, BPIFB6, BPIFC, BRDT, BTBD16, BTN1A1, BTNL2, C10orf53, C10orf90, C12orf56, C13orf42, C18orf63, C19orf81, C1QTNF7, C1orf141, C1orf226, C1orf87, C1orf94, C22orf23, C22orf42, C2CD4D, C2orf72, C3orf52, C4BPB, C7, C7orf57, C8A, C8B, C9orf152, C9orf43, CA10, CA12, CA5A, CA7, CABP1, CABP2, CACHD1, CACNA1B, CACNA1C, CACNA1S, CADM3, CADPS, CAGE1, CALB2, CALCA, CALCR, CALY, CAMKV, CAP2, CAPN11, CAPN13, CAPN14, CAPN6, CAPN8, CARD16, CASR, CATSPERD, CATSPERT, CCDC158, CCDC169, CCDC190, CCDC27, CCDC33, CCDC38, CCDC40, CCDC60, CCDC63, CCDC68, CCDC83, CCL14, CCN4, CCNB3, CD163L1, CD1E, CD207, CD276, CD5L, CDC20B, CDC45, CDCA2, CDCP2, CDH11, CDH13, CDH16, CDH17, CDH3, CDH5, CDH6, CDO1, CDX1, CEACAM20, CECR2, CELA2B, CELA3B, CES3, CES5A, CFAP107, CFAP144, CFAP206, CFAP20DC, CFAP263, CFAP43, CFAP52, CFAP57, CFAP61, CFAP65, CFAP69, CFAP77, CFAP91, CFB, CFI, CGN, CGNL1, CHDH, CHGA, CHGB, CHIA, CHL1, CHRDL2, CHRM4, CHRNA5, CHRNB3, CHRNB4, CHST3, CIB4, CIBAR2, CIDEA, CIDEC, CIMAP1A, CIMAP1C, CIMAP3, CLCA2, CLCNKA, CLDN10, CLDN11, CLDN12, CLDN14, CLDN18, CLDN19, CLDN4, CLEC3A, CLEC4M, CLIC6, CLMP, CLSTN2, CLUL1, CMPK2, CMYA5, CNBD2, CNDP1, CNGA1, CNGA2, CNGA3, CNKSR3, CNTN2, CNTN3, CNTN4, CNTNAP4, CNTNAP5, COL11A2, COL13A1, COL14A1, COL15A1, COL16A1, COL1A1, COL1A2, COL21A1, COL22A1, COL23A1, COL24A1, COL25A1, COL28A1, COL2A1, COL4A1, COL4A5, COL4A6, COL5A1, COL6A3, COL6A5, COL8A1, COL9A1, COX16, CPA1, CPA2, CPA4, CPA6, CPN1, CPS1, CPXM2, CPZ, CRB1, CRIPTO, CRNN, CRYAA, CRYBB2, CRYM, CSF3, CSMD2, CSRNP3, CSRP2, CST9, CSTA, CTCFL, CTNNA3, CTSV, CXCL12, CYP11A1, CYP11B2, CYP17A1, CYP19A1, CYP1A1, CYP1A2, CYP26B1, CYP27B1, CYP27C1, CYP2E1, CYP2F1, CYP39A1, CYP3A4, CYP3A43, CYP46A1, CYP4A11, CYP4A22, CYP4B1, CYP4F11, CYP4F8, CYP4X1, CYP8B1, CYS1, DAB2IP, DACT3, DAO, DAW1, DAZL, DCC, DCDC1, DCDC2, DCLK1, DCLK3, DCT, DCX, DDAH1, DDC, DDR2, DDX25, DDX4, DENND2B, DEPDC4, DEUP1, DGKI, DHRS2, DIO1, DIO2, DIPK2B, DLGAP2, DLL4, DMBT1, DMC1, DMRT1, DMRTB1, DNAH10, DNAH12, DNAH14, DNAH2, DNAH3, DNAH5, DNAH6, DNAH8, DNAH9, DNAI1, DNAI7, DNAJB13, DNAJB8, DNAJC5G, DNASE1L3, DNER, DNMT3B, DOC2B, DOCK1, DQX1, DRC11, DRC11L, DRC3, DRC5, DRD1, DRP2, DSCAML1, DSG1, DSG2, DSG3, DSG4, DUOX2, DYNC1I1, DYTN, DZIP1, E2F7, EBF2, ECM2, ECT2L, EDA2R, EDNRB, EFCAB6, EFCAB8, EFR3B, EGFL6, EGFR, EHF, EIF4E1B, ELF5, ELMOD1, ELOVL2, EML1, EMP2, ENO4, ENPEP, ENPP1, ENPP6, ENPP7, ENTHD1, ENTREP1, EPB41L4B, EPCAM, EPCIP, EPHA10, EPHA2, EPN3, EPPIN, EPSTI1, ERBB4, ERC2, ERICH6B, ERN2, ESM1, ESRP1, ESRRB, ESYT3, ETNPPL, ETV3L, ETV4, ETV5, EVX1, EXD1, EXOC3L4, EYA1, EYA2, EYA4, F10, F11, F3, FABP1, FABP3, FABP6, FAIM2, FAM107A, FAM124A, FAM135B, FAM149A, FAM163A, FAM186A, FAM186B, FAM221B, FAM47E, FAM78B, FAM9B, FAT2, FAT3, FAXC, FBLIM1, FBN1, FBP2, FBXL2, FBXO16, FBXO27, FBXO47, FBXW10, FBXW10B, FBXW12, FCAMR, FCN2, FCRL4, FER1L5, FER1L6, FERMT1, FERMT2, FGD5, FGF1, FGF6, FGF9, FGL1, FHAD1, FILIP1, FKBP10, FLG2, FLRT2, FNDC8, FOLR1, FOXF1, FOXI1, FOXN4, FRAS1, FREM1, FRG2C, FRMD5, FRMD6, FRMPD1, FRMPD2, FRMPD4, FSD2, FST, FSTL4, FXYD3, FYB2, FZD4, G6PC1, GABBR2, GABRA3, GABRB3, GABRE, GABRP, GABRQ, GABRR1, GADL1, GAL, GALNT15, GALNT16, GALNT8, GALNTL5, GALP, GARIN1B, GARIN2, GARIN4, GAS2L2, GBX2, GCKR, GCM2, GCNT3, GDA, GDPD2, GDPD4, GHR, GHRHR, GJA5, GJB3, GJB4, GJB5, GJC1, GLDN, GLIS1, GLP2R, GLRA1, GLRA2, GLRA3, GLT8D2, GLYATL1, GNG4, GOLT1A, GP2, GPC3, GPNMB, GPR137C, GPR151, GPR156, GPR158, GPR176, GPR179, GPR26, GPR45, GPR50, GPR83, GPRC5A, GPRIN2, GRAMD2A, GRB7, GREB1, GREB1L, GRHL2, GRHL3, GRIA1, GRID2, GRIK3, GRIN2A, GRIN2B, GRM4, GRM5, GRM6, GRM7, GRM8, GSG1, GSG1L, GUCA1A, GUCY2C, GUCY2F, GXYLT2, GYG2, GYS2, HABP2, HAP1, HECW1, HEPHL1, HERC5, HFM1, HHIPL2, HHLA1, HHLA2, HIF3A, HMCN1, HMGA2, HMGB2, HMGCS2, HNF1B, HNF4A, HOGA1, HORMAD2, HOXB6, HOXB9, HOXC6, HPCA, HPDL, HPSE2, HPX, HRC, HRG, HRH1, HROB, HS6ST2, HSD17B2, HSPA12A, HSPB7, HTR1D, HTR2A, HTR2C, HTR4, HTR5A, HUNK, HYDIN, IFI44, IFI44L, IFIT1, IFIT3, IFITM3, IGDCC3, IGF1, IGF2BP1, IGFN1, IGLON5, IGSF1, IGSF21, IGSF5, IL12B, IL13, IL17D, IL17RD, IL17RE, IL22RA1, IL23R, IL36R, ILDR2, INA, INHA, INHBA, INMT, INSRR, IP6K3, IQCH, IQGAP3, IQUB, ISG15, ISX, ITGA11, ITGA8, ITIH2, ITIH3, ITIH5, ITIH6, ITPRID1, IVL, IYD, IZUMO1, JCAD, KASH5, KAZN, KCNB1, KCNE4, KCNG4, KCNH1, KCNH5, KCNJ6, KCNJ9, KCNK1, KCNK16, KCNK17, KCNK3, KCNMB4, KCNS2, KCNS3, KCNU1, KCTD19, KDR, KIAA1210, KIAA1217, KIAA1549L, KIAA1755, KIF12, KIF17, KIF18B, KIF4B, KIF6, KIRREL1, KLB, KLF17, KLHL10, KLHL31, KLHL38, KLK10, KLK13, KLK2, KLK4, KLK5, KLK7, KNCN, KNG1, KPNA7, KRABD1, KRT12, KRT13, KRT14, KRT15, KRT16, KRT24, KRT25, KRT27, KRT28, KRT3, KRT31, KRT33A, KRT33B, KRT34, KRT36, KRT37, KRT38, KRT4, KRT40, KRT6A, KRT6B, KRT6C, KRT71, KRT74, KRT75, KRT76, KRT81, KRT82, KRT84, KRT85, KSR2, LACTBL1, LAMA1, LAMA3, LAMA4, LAMB4, LAMC2, LAMC3, LAMP3, LARP6, LBP, LCTL, LDB2, LDHC, LGI2, LGI3, LGR5, LHCGR, LHFPL1, LHFPL6, LHX9, LIFR, LIMCH1, LIN28B, LINGO1, LINGO2, LINGO4, LIPG, LMX1B, LNP1, LONRF2, LPIN3, LPO, LRCH2, LRGUK, LRIG3, LRIT2, LRIT3, LRP2, LRP2BP, LRP4, LRP5, LRRC10, LRRC15, LRRC2, LRRC36, LRRC49, LRRC55, LRRC74A, LRRC9, LRRN3, LRTM2, LSM3, LTK, LURAP1, LVRN, LY6E, LY6K, LYPD6, LYPD6B, MAGEA11, MAGEC1, MAJIN, MALL, MAOB, MAP1B, MAP3K19, MAP6, MAPT, MARVELD3, MASP1, MASP2, MAT1A, MATCAP2, MATN2, MATN3, MATN4, MB, MC2R, MC3R, MCHR1, MEGF10, MEGF11, MEIOB, MEP1A, MEP1B, MET, MFAP2, MFAP5, MID1, MINDY4, MIP, MIPOL1, MLIP, MLPH, MMD2, MMP13, MMP2, MOBP, MOCOS, MOG, MOGAT2, MOV10L1, MPP2, MPP3, MPP4, MPPED1, MPPED2, MRGPRX1, MRO, MROH2B, MROH9, MS4A10, MS4A15, MS4A4A, MS4A8, MTUS2, MUC13, MUC16, MUC17, MUC19, MUC22, MUC3A, MUCL3, MX1, MYBPC1, MYCBPAP, MYH1, MYH13, MYH15, MYH2, MYH4, MYH6, MYH7, MYH8, MYL7, MYLK2, MYLK4, MYMK, MYO18B, MYO1A, MYO1H, MYO3A, MYOC, MYOCD, MYOG, MYOM3, MYOT, MYOZ3, MYPN, MYRFL, MYRIP, MYT1, MYT1L, NALCN, NAV2, NCKAP5, NCMAP, NCR3LG1, NCS1, NDST3, NDUFA1, NDUFB3, NDUFS4, NDUFS5, NEK2, NEK5, NEUROD2, NFASC, NKAIN1, NKAIN2, NKAIN4, NLRP10, NLRP11, NLRP13, NLRP14, NLRP4, NLRP5, NLRP7, NLRP8, NLRP9, NMUR2, NNMT, NOS1, NOS2, NOSTRIN, NOVA1, NOVA2, NOX1, NOX5, NPAP1, NPAS2, NPAS4, NPHP1, NPHS1, NPNT, NPPA, NPY1R, NR1H4, NR1I2, NR5A1, NR5A2, NRAP, NRCAM, NRK, NRSN1, NSG2, NT5C1A, NTF3, NTM, NTNG1, NTRK2, NTRK3, NTSR2, NUTM1, NWD1, NXN, OAS1, OAS2, OAS3, OBP2B, OCLN, OCSTAMP, ODAD2, OGN, OIT3, OLFML3, ONECUT2, OPALIN, OPCML, OPN5, OTOA, OTOGL, OTOP1, OTUD7A, OTX2, OVCH2, OVOL2, P3H2, P4HA3, PADI1, PADI3, PAEP, PAK5, PALM2AKAP2, PAMR1, PAPOLB, PAPPA, PAQR5, PARVA, PASD1, PAX7, PBK, PCARE, PCDH19, PCDHA2, PCDHB5, PCK1, PCSK1, PDE10A, PDE11A, PDE1C, PDE6A, PDE6C, PDGFRA, PDILT, PDLIM3, PDPN, PDYN, PDZRN4, PEBP4, PEG3, PEX5L, PFKFB1, PGC, PGLYRP3, PGLYRP4, PGPEP1L, PHF21B, PHKA1, PHLDB1, PIEZO2, PIMREG, PIR, PIRT, PITPNM3, PIWIL1, PIWIL2, PIWIL3, PKD1L2, PKDREJ, PKHD1, PKNOX2, PLA1A, PLA2G2A, PLA2G2C, PLA2G2D, PLA2G2F, PLA2G3, PLA2G4D, PLA2G4E, PLA2G4F, PLA2G5, PLA2R1, PLCB4, PLD5, PLEKHA4, PLEKHA6, PLEKHD1, PLEKHG4B, PLEKHH2, PLEKHS1, PLG, PLIN1, PLP1, PLPP2, PLPP4, PLS3, PM20D1, PNLDC1, PNLIPRP1, PNMA2, PNMA5, PNMA8A, PNPLA3, POPDC1, POU2F3, POU3F2, POU6F2, PPEF1, PPEF2, PPM1E, PPM1J, PPP1R42, PPP2R2C, PRAC2, PRAME, PRAMEF1, PRAMEF12, PRB3, PRDM12, PRDM16, PRDM7, PRELP, PREX2, PRKAA2, PRKAG3, PRMT8, PRND, PRODH, PRODH2, PROM1, PROZ, PRR23E, PRRG3, PRSS54, PRSS55, PRTG, PSG2, PSG3, PSG5, PSG8, PSG9, PSORS1C1, PTCHD1, PTGIS, PTPN21, PTPN3, PTPRB, PTPRD, PTPRQ, PTPRR, PTPRT, PTPRU, PYGO1, R3HDML, RAB3B, RAD21L1, RAET1E, RAI14, RALYL, RANBP17, RANBP3L, RAPGEF4, RASD2, RASL12, RASSF8, RBBP8NL, RBFOX2, RBFOX3, RBMXL2, RBP1, RDH12, REEP1, RELN, REM1, REN, RERG, RFLNA, RFX4, RFX6, RFX8, RGR, RGS22, RGSL1, RHBDL2, RHBDL3, RHBG, RHOJ, RHPN2, RIMKLA, RIMS4, RIPK4, RLBP1, RNASE2, RNASE3, RNF128, RNF150, RNF17, RNF212B, ROBO4, ROPN1B, ROS1, RPL23, RPL26, RPL34, RPTN, RSAD2, RSPO1, RTBDN, RTL1, RTL9, RXFP1, RXFP2, RXRG, RYR3, S100A2, S100A7A, S100A8, SAG, SAGE1, SALL4, SAMD5, SAXO2, SCAND3, SCARA5, SCEL, SCG5, SCHIP1, SCN10A, SCN11A, SCN2A, SCN3B, SCN8A, SCNN1G, SCUBE1, SCUBE2, SDK1, SEC14L6, SEC16B, SEL1L2, SELE, SEMA6D, SERPINA10, SERPINA11, SERPINA12, SERPINA3, SERPINA5, SERPINB5, SERPINB7, SERPINE3, SERPING1, SERTAD4, SFTPA1, SFTPA2, SGCG, SGK2, SH2D4A, SH2D5, SH3D19, SH3GL2, SHANK2, SHBG, SHC4, SHCBP1L, SHISA2, SHISA9, SHISAL1, SIM2, SIX4, SLC12A3, SLC12A5, SLC13A2, SLC13A3, SLC13A5, SLC14A2, SLC15A1, SLC16A12, SLC17A4, SLC17A8, SLC19A3, SLC1A6, SLC22A10, SLC22A24, SLC22A7, SLC22A8, SLC22A9, SLC25A18, SLC25A21, SLC25A27, SLC25A41, SLC25A48, SLC26A3, SLC26A4, SLC26A5, SLC26A9, SLC28A2, SLC2A2, SLC2A7, SLC30A10, SLC30A8, SLC35F1, SLC35F4, SLC36A2, SLC36A3, SLC38A8, SLC39A12, SLC44A3, SLC45A2, SLC47A2, SLC4A10, SLC4A11, SLC4A9, SLC5A1, SLC5A11, SLC5A12, SLC5A4, SLC6A1, SLC6A11, SLC6A13, SLC6A20, SLC6A5, SLC7A14, SLC7A2, SLC7A3, SLC7A4, SLC7A9, SLC9A2, SLC9A4, SLC9C2, SLCO1A2, SLITRK2, SMAD6, SMC1B, SMIM21, SMOC1, SMOC2, SMYD1, SNAP25, SNTG2, SNX31, SOHLH1, SORBS2, SORCS1, SORCS2, SOST, SOX1, SP6, SPACA1, SPACA3, SPACA7, SPAG17, SPARCL1, SPATA3, SPATA31E1, SPATA31F1, SPATA31G1, SPDEF, SPHKAP, SPINK5, SPMAP2, SPMIP5, SPMIP6, SPO11, SPPL2C, SRARP, SRD5A2, SRL, SRPX2, SSC4D, SSUH2, ST18, ST6GALNAC5, ST8SIA2, ST8SIA3, ST8SIA5, STAB2, STARD13, STEAP2, STK31, STK32A, STMN4, STOX2, STRA6, STRA8, STRC, SULT1C2, SULT2A1, SULT4A1, SULT6B1, SUN3, SUN5, SV2B, SV2C, SVEP1, SVOP, SVOPL, SYCE1, SYCP1, SYN3, SYNDIG1, SYNDIG1L, SYPL2, SYT12, SYT13, SYT14, SYT6, SYT9, SYTL5, TAF7L, TANC1, TAT, TBATA, TBC1D21, TBR1, TBX1, TBX15, TBX20, TBX4, TBX5, TCP11, TDRD1, TDRD12, TEAD1, TEAD4, TECTB, TEKT1, TEKT3, TEKT5, TEKTL1, TENM2, TERB1, TEX11, TEX14, TEX15, TEX35, TF, TGM4, TGM5, TGM6, TGM7, THAP10, THPO, THSD4, THSD7B, THY1, TICRR, TIE1, TIMP3, TIMP4, TINAGL1, TINCR, TJP1, TLCD5, TLE6, TLN2, TMC1, TMC2, TMC3, TMC7, TMEM100, TMEM125, TMEM130, TMEM132B, TMEM150C, TMEM163, TMEM171, TMEM178A, TMEM213, TMEM233, TMEM247, TMEM266, TMEM82, TMEM98, TMPRSS11D, TMPRSS12, TMPRSS2, TMPRSS4, TNC, TNFAIP6, TNN, TNNI1, TOMM7, TOPAZ1, TOX3, TP53AIP1, TPH1, TPH2, TPTE2, TRIM15, TRIM29, TRIM31, TRIM42, TRIM55, TRIM63, TRMT9B, TRPA1, TRPC5, TRPM1, TRPM8, TRPV3, TRPV6, TSBP1, TSKU, TSLP, TSPAN1, TTLL2, TTLL6, TUBA3E, TULP1, TULP2, TXN, TXNRD3, UBE2QL1, UBE2U, UGT3A1, UGT3A2, UMOD, UNC13A, UNC13C, UNC5D, UNC79, UNC80, UNC93A, UPK1B, UQCRB, USP29, USP43, VASH2, VAT1L, VIPR2, VN1R1, VSIG10L, VSTM2A, VSTM4, VSX2, VTCN1, VWA3A, VWA5B1, WDR31, WDR64, WDR72, WDR87, WDR88, WDR93, WEE2, WFDC1, WFDC3, WFDC5, WIPF3, WNK3, WNK4, WNT4, WNT8A, WNT8B, WSCD1, WSCD2, XDH, XIRP1, XIRP2, XKR5, YAP1, YBX2, YOD1, ZBBX, ZDHHC15, ZFPM2, ZMAT4, ZNF215, ZNF334, ZNF423, ZNF454, ZNF488, ZNF492, ZNF534, ZNF560, ZNF610, ZNF667, ZNF704, ZNF705G, ZNF750, ZNRF4, ZP2, ZPLD1, ZSCAN5C, ZYG11A
Column: 1471-2105-16-S13-S10-S5.xlsx-Gene_trim_remDup_75-CFTR

Genes (1608): A2ML1, AADACL3, AADACL4, AADAT, ABCA12, ABCA4, ABCA8, ABCA9, ABCC12, ABCC9, ABCG8, ABI3BP, ACAN, ACCSL, ACE2, ACMSD, ACOT12, ACR, ACSBG2, ACSM2A, ACSM4, ACSM5, ACTC1, ACTL6B, ACTL8, ACTN2, ADAD1, ADAM11, ADAM12, ADAM2, ADAM32, ADAM7, ADAMTS14, ADAMTS18, ADAMTS20, ADAMTS8, ADAMTS9, ADAMTSL3, ADCY10, ADCY2, ADGB, ADGRB3, ADGRF1, ADGRF4, ADGRF5, ADGRG2, ADGRG4, ADGRL2, ADGRV1, ADIG, AFAP1L1, AFP, AGBL1, AGBL4, AGR2, AGXT2, AHRR, AHSG, AICDA, AIF1L, AIPL1, AK7, AK8, AKR1B10, AKR1C2, AKR1D1, ALB, ALDH1A3, ALDH1L1, ALDH1L2, ALDH3A1, ALDH7A1, ALK, ALLC, ALPG, AMBP, AMHR2, ANGPTL2, ANGPTL7, ANHX, ANK2, ANKFN1, ANKRD18B, ANKRD29, ANKRD33, ANKRD34C, ANKRD62, ANO1, ANO2, ANO4, ANTXR1, ANXA13, AOX1, APLN, APOB, APOC3, APOL5, AQP2, AQP4, AR, ARFGEF3, ARHGAP28, ARHGAP36, ARHGAP40, ARHGEF15, ARHGEF16, ARHGEF25, ARHGEF38, ARID3C, ARL5C, ARMC9, ARNT2, ARR3, ARSF, ARSH, ARSL, ART4, ARTN, ASB11, ASB9, ASIC2, ASPN, ASS1, ATP10B, ATP13A5, ATP1A2, ATP1B4, ATP2C2, ATP5MJ, ATP6V0A4, ATP6V1B1, ATP8A2, AXDND1, B3GALT5, B4GALNT1, B4GALNT2, BAALC, BARHL1, BARX2, BATF2, BCAS1, BCL2A1, BCL6B, BCO1, BDKRB1, BDKRB2, BEND6, BEST3, BHMT, BHMT2, BMP7, BMPER, BMPR1B, BNC1, BPIFA1, BPIFA2, BPIFA3, BPIFB1, BPIFB3, BPIFB4, BPIFB6, BPIFC, BRDT, BTBD16, BTN1A1, BTNL2, C10orf53, C10orf90, C12orf56, C13orf42, C18orf63, C19orf81, C1QTNF7, C1orf226, C1orf87, C1orf94, C22orf23, C22orf42, C2CD4D, C2orf72, C3orf70, C4BPB, C7, C7orf57, C8A, C8B, C9orf152, C9orf43, CA10, CA12, CA5A, CA7, CABP1, CABP2, CACHD1, CACNA1B, CACNA1C, CACNA1S, CADM3, CADPS, CAGE1, CALB2, CALCA, CALCR, CALY, CAMKV, CAP2, CAPN11, CAPN13, CAPN14, CAPN6, CAPN8, CARD16, CASQ2, CASR, CATSPERD, CATSPERT, CCDC158, CCDC169, CCDC190, CCDC27, CCDC33, CCDC38, CCDC40, CCDC60, CCDC63, CCDC68, CCDC83, CCL14, CCN4, CCNB3, CD163L1, CD1E, CD207, CD276, CD5L, CDC20B, CDC45, CDCA2, CDCP2, CDH11, CDH13, CDH16, CDH17, CDH3, CDH5, CDH6, CDO1, CDX1, CEACAM20, CECR2, CELA2B, CELA3B, CES3, CES5A, CFAP107, CFAP144, CFAP206, CFAP20DC, CFAP263, CFAP43, CFAP52, CFAP57, CFAP61, CFAP65, CFAP69, CFAP77, CFAP91, CFAP96, CFB, CFI, CGN, CGNL1, CHDH, CHGA, CHGB, CHIA, CHL1, CHRDL2, CHRM4, CHRNA5, CHRNB3, CHRNB4, CHST3, CIB4, CIBAR2, CIDEA, CIMAP1A, CIMAP1C, CIMAP3, CIMIP1, CLCA2, CLCNKA, CLDN11, CLDN12, CLDN14, CLDN18, CLDN19, CLDN4, CLEC4M, CLIC6, CLMP, CLSTN2, CLUL1, CMPK2, CMYA5, CNBD2, CNDP1, CNGA1, CNGA2, CNGA3, CNKSR3, CNTN2, CNTN3, CNTN4, CNTNAP4, CNTNAP5, COL11A2, COL12A1, COL14A1, COL15A1, COL16A1, COL1A1, COL1A2, COL21A1, COL22A1, COL24A1, COL25A1, COL28A1, COL2A1, COL4A1, COL4A5, COL4A6, COL5A1, COL6A3, COL6A5, COL8A1, COX16, CPA1, CPA2, CPA4, CPA6, CPEB1, CPN1, CPS1, CPXM2, CRB1, CRIPTO, CRNN, CRYAA, CRYBB2, CRYM, CSF3, CSMD2, CSRNP3, CSRP2, CST9, CSTA, CTCFL, CTNNA3, CTSV, CTTNBP2, CXCL12, CYP11A1, CYP11B2, CYP19A1, CYP1A1, CYP1A2, CYP27B1, CYP27C1, CYP2E1, CYP2F1, CYP39A1, CYP3A4, CYP3A43, CYP46A1, CYP4A11, CYP4A22, CYP4B1, CYP4F11, CYP4X1, CYP8B1, CYS1, DAB2IP, DAO, DAW1, DAZL, DBI, DCC, DCDC2, DCLK1, DCLK3, DCT, DCX, DDAH1, DDC, DDR2, DDX25, DDX4, DENND2B, DEPDC4, DEUP1, DGKI, DHRS2, DIO2, DIPK2B, DLGAP2, DLL4, DMBT1, DMC1, DMRT1, DMRTB1, DNAH10, DNAH12, DNAH14, DNAH2, DNAH3, DNAH5, DNAH6, DNAH8, DNAH9, DNAI1, DNAI7, DNAJB13, DNAJB8, DNASE1L3, DNER, DNMT3B, DOC2B, DOCK1, DQX1, DRC11, DRC11L, DRC3, DRC5, DRD1, DRP2, DSCAML1, DSG1, DSG2, DSG3, DSG4, DUOX2, DUSP29, DYNC1I1, DYTN, DZIP1, E2F7, EBF2, ECM2, ECT2L, EDA2R, EDNRB, EFCAB3, EFCAB6, EFCAB8, EFR3B, EGFL6, EGFR, EHF, EIF4E1B, ELF5, ELMOD1, ELOVL2, EML1, EMP2, ENO4, ENPEP, ENPP1, ENPP6, ENPP7, ENTREP1, EPB41L4B, EPCIP, EPHA10, EPHA2, EPSTI1, ERBB4, ERC2, ERICH6B, ERN2, ESM1, ESRP1, ESRRB, ESYT3, ETNPPL, ETV3L, ETV4, ETV5, EVX1, EXD1, EXOC3L4, EYA1, EYA2, EYA4, F10, F11, F3, FABP1, FABP3, FABP6, FAIM2, FAM107A, FAM124A, FAM135B, FAM149A, FAM163A, FAM186A, FAM186B, FAM217A, FAM221B, FAM47E, FAM78B, FAM9B, FANCD2OS, FAT2, FAT3, FAXC, FBLIM1, FBN1, FBP2, FBXL2, FBXO27, FBXO47, FBXW10, FBXW10B, FBXW12, FCAMR, FCN2, FCRL4, FER1L5, FER1L6, FERMT1, FERMT2, FGA, FGD5, FGF1, FGF9, FGL1, FHAD1, FILIP1, FKBP10, FLG2, FLRT2, FNDC8, FOLR1, FOXF1, FOXI1, FOXN4, FOXP2, FRAS1, FREM1, FRG2C, FRMD5, FRMD6, FRMD7, FRMPD1, FRMPD2, FRMPD4, FSD2, FST, FSTL4, FXYD3, FYB2, FZD4, GABBR2, GABRA3, GABRB3, GABRE, GABRP, GABRQ, GABRR1, GADL1, GAL, GALNT15, GALNT16, GALNT8, GALNTL5, GALP, GARIN1B, GARIN2, GARIN4, GAS2L2, GBX2, GCKR, GCM2, GCNT3, GDA, GDPD2, GDPD4, GHR, GHRHR, GJA5, GJB3, GJB4, GJB5, GJC1, GLDN, GLP2R, GLRA1, GLRA2, GLRA3, GLT8D2, GLYATL1, GNG4, GOLT1A, GP2, GPC3, GPNMB, GPR137C, GPR151, GPR156, GPR158, GPR173, GPR176, GPR179, GPR26, GPR45, GPR50, GPR83, GPRC5A, GPRIN2, GRAMD2A, GRB7, GREB1, GREB1L, GRHL2, GRHL3, GRIA1, GRID2, GRIK3, GRIN2A, GRIN2B, GRM4, GRM5, GRM6, GRM7, GRM8, GSG1, GSG1L, GUCA1A, GUCY2C, GUCY2F, GXYLT2, GYG2, GYS2, HABP2, HECW1, HEPACAM, HEPHL1, HERC5, HFM1, HHIPL2, HHLA1, HHLA2, HIF3A, HMCN1, HMGB2, HMGCS2, HNF1B, HNF4A, HOGA1, HORMAD2, HOXB6, HOXB9, HOXC6, HPCA, HPDL, HPSE2, HPX, HRC, HRG, HRH1, HROB, HS6ST2, HSD17B2, HSPA12A, HSPB7, HSPB8, HTR1D, HTR2A, HTR2C, HTR3C, HTR4, HTR5A, HUNK, HYDIN, IFI44, IFI44L, IFI6, IFIT1, IFIT3, IFITM3, IGDCC3, IGF1, IGF2BP1, IGFN1, IGLON5, IGSF1, IGSF21, IGSF5, IHO1, IL12B, IL13, IL17D, IL17RD, IL17RE, IL22RA1, IL23R, IL36R, ILDR2, INA, INHBA, INMT, INSRR, IP6K3, IQCH, IQGAP3, IQUB, ISG15, ISX, ITGA11, ITGA8, ITIH2, ITIH3, ITIH5, ITIH6, ITPRID1, IYD, IZUMO1, JCAD, KASH5, KAZN, KCNB1, KCNC1, KCNE4, KCNG4, KCNH1, KCNH5, KCNJ6, KCNJ9, KCNK1, KCNK16, KCNK17, KCNMB4, KCNS2, KCNS3, KCNU1, KCTD19, KDR, KIAA1210, KIAA1217, KIAA1549L, KIAA1755, KIF12, KIF17, KIF18B, KIF4B, KIF6, KIRREL1, KLB, KLF17, KLHL10, KLHL31, KLHL38, KLK10, KLK13, KLK2, KLK4, KLK5, KLK7, KNCN, KNG1, KPNA7, KRABD1, KRT12, KRT13, KRT14, KRT15, KRT16, KRT20, KRT24, KRT25, KRT27, KRT28, KRT3, KRT31, KRT33A, KRT33B, KRT34, KRT36, KRT37, KRT38, KRT4, KRT40, KRT6A, KRT6B, KRT6C, KRT71, KRT74, KRT75, KRT76, KRT81, KRT82, KRT84, KRT85, KSR2, LACTBL1, LAMA1, LAMA3, LAMA4, LAMB4, LAMC2, LAMC3, LAMP3, LARP6, LBP, LCTL, LDB2, LDHC, LGI1, LGI2, LGI3, LGR5, LHFPL1, LHFPL6, LHX9, LIFR, LIMCH1, LIN28B, LINGO1, LINGO2, LINGO4, LIPG, LNP1, LONRF2, LPIN3, LPO, LRGUK, LRIG3, LRIT2, LRP2, LRP4, LRP5, LRRC10, LRRC15, LRRC2, LRRC36, LRRC49, LRRC55, LRRC74A, LRRC9, LRRN3, LRTM2, LSM3, LTK, LURAP1, LVRN, LY6E, LY6K, LYPD6, LYPD6B, MAGEA11, MAGEC1, MAJIN, MAOB, MAP1B, MAP3K19, MAP6, MAPT, MARVELD3, MASP1, MASP2, MAT1A, MATCAP2, MATN2, MATN3, MATN4, MB, MC2R, MC3R, MCHR1, MEGF10, MEGF11, MEIOB, MEP1A, MEP1B, MET, MFAP2, MFAP5, MID1, MINDY4, MIP, MLIP, MLPH, MMD2, MMP13, MMP2, MMP20, MOBP, MOCOS, MOG, MOGAT2, MOV10L1, MPP2, MPP3, MPP4, MPPED1, MPPED2, MRGPRX1, MRO, MROH2B, MROH9, MS4A10, MS4A15, MS4A4A, MS4A8, MTUS2, MUC13, MUC16, MUC17, MUC19, MUC22, MUC3A, MUCL3, MYBPC1, MYCBPAP, MYH1, MYH13, MYH15, MYH2, MYH4, MYH6, MYH7, MYH8, MYLK2, MYLK4, MYMK, MYO18B, MYO1A, MYO1H, MYO3A, MYOC, MYOCD, MYOG, MYOM3, MYOT, MYOZ3, MYPN, MYRFL, MYRIP, MYT1, MYT1L, NALCN, NAV2, NCKAP5, NCMAP, NCR3LG1, NCS1, NDST3, NDUFA1, NDUFB3, NDUFS4, NDUFS5, NEK2, NEK5, NEUROD2, NFASC, NGF, NKAIN1, NKAIN2, NKAIN4, NLRP10, NLRP11, NLRP13, NLRP14, NLRP4, NLRP5, NLRP7, NLRP8, NLRP9, NMUR2, NOS1, NOS2, NOSTRIN, NOVA1, NOVA2, NOX1, NOX5, NPAS2, NPAS4, NPHP1, NPHS1, NPNT, NPPA, NPY1R, NR1H4, NR1I2, NR5A1, NR5A2, NRAP, NRCAM, NRG4, NRK, NRSN1, NSG2, NT5C1A, NTF3, NTM, NTNG1, NTRK2, NTRK3, NTSR2, NUTM1, NWD1, NXN, OAS1, OAS2, OAS3, OBP2B, OCLN, OCSTAMP, ODAD2, OGN, OIT3, OLFML2A, OLFML3, ONECUT2, OPALIN, OPCML, OPN5, OTOA, OTOGL, OTOP1, OTUD7A, OTX2, OVCH2, OVOL2, P4HA3, PADI1, PADI3, PAEP, PAK5, PALM2AKAP2, PAMR1, PAPOLB, PAPPA, PAQR5, PARVA, PASD1, PAX7, PBK, PCARE, PCDH19, PCDHA2, PCDHB5, PCK1, PCOLCE2, PCSK1, PDE10A, PDE11A, PDE1C, PDE6A, PDE6C, PDGFRA, PDILT, PDLIM3, PDPN, PDYN, PDZRN4, PEBP4, PEG3, PEX5L, PFKFB1, PGC, PGLYRP3, PGLYRP4, PGPEP1L, PHF21B, PHKA1, PHLDB1, PIEZO2, PIMREG, PIR, PIRT, PITPNM3, PIWIL1, PIWIL2, PIWIL3, PKD1L2, PKDREJ, PKHD1, PKNOX2, PLA1A, PLA2G2A, PLA2G2C, PLA2G2D, PLA2G2F, PLA2G3, PLA2G4D, PLA2G4E, PLA2G4F, PLA2G5, PLA2R1, PLCB4, PLD5, PLEKHA4, PLEKHA6, PLEKHD1, PLEKHG4B, PLEKHH2, PLEKHS1, PLG, PLIN1, PLP1, PLPP2, PLPP4, PLS3, PM20D1, PNLDC1, PNLIPRP1, PNMA5, PNMA8A, PNPLA3, POPDC1, POU2F3, POU3F2, POU6F2, PPEF1, PPEF2, PPM1E, PPM1J, PRAC2, PRAME, PRAMEF1, PRAMEF12, PRB3, PRDM12, PRDM16, PRDM7, PRELP, PREX2, PRKAA2, PRKAG3, PRMT8, PRND, PRODH, PRODH2, PROM1, PROZ, PRR23C, PRR23E, PRRG3, PRRX1, PRSS54, PRSS55, PRTG, PSG2, PSG3, PSG4, PSG5, PSG8, PSG9, PSORS1C1, PTCHD1, PTPN21, PTPN3, PTPN5, PTPRB, PTPRD, PTPRQ, PTPRR, PTPRT, PTPRU, PWWP3B, PYGO1, R3HDML, RAB3B, RAD21L1, RAET1E, RAI14, RALYL, RANBP17, RANBP3L, RAPGEF4, RASD2, RASSF8, RBBP8NL, RBFOX2, RBFOX3, RBMXL2, RBP1, REEP1, RELN, REM1, REN, RERG, RFLNA, RFX4, RFX6, RFX8, RGR, RGS22, RGS4, RGSL1, RHBDL2, RHBDL3, RHBG, RHOJ, RHPN2, RIMKLA, RIPK4, RNASE2, RNASE3, RNF128, RNF150, RNF17, RNF212B, ROBO4, ROPN1B, ROS1, RPL23, RPL26, RPL34, RPTN, RSAD2, RSPO1, RTBDN, RTL1, RTL9, RXFP1, RXFP2, RXRG, RYR3, S100A2, S100A7A, S100A8, SAG, SAGE1, SALL4, SAMD5, SAXO2, SCAND3, SCARA5, SCEL, SCG3, SCG5, SCHIP1, SCN10A, SCN11A, SCN2A, SCN8A, SCNN1G, SCUBE1, SDK1, SEC14L6, SEC16B, SEL1L2, SELE, SEMA6D, SERPINA10, SERPINA11, SERPINA12, SERPINA3, SERPINA4, SERPINA5, SERPINB5, SERPINB7, SERPINE3, SERPING1, SERTAD4, SFTPA1, SFTPA2, SGCG, SGK2, SH2D4A, SH2D5, SH3D19, SH3GL2, SHANK2, SHBG, SHC4, SHCBP1L, SHISA2, SHISA9, SHISAL1, SIM2, SIX4, SLC12A3, SLC12A5, SLC13A2, SLC13A3, SLC13A5, SLC14A2, SLC15A1, SLC16A12, SLC17A3, SLC17A4, SLC17A8, SLC19A3, SLC1A6, SLC22A10, SLC22A2, SLC22A24, SLC22A7, SLC22A8, SLC22A9, SLC24A5, SLC25A18, SLC25A27, SLC25A41, SLC26A3, SLC26A4, SLC26A5, SLC26A9, SLC28A2, SLC28A3, SLC2A10, SLC2A2, SLC2A7, SLC30A10, SLC30A8, SLC35F1, SLC35F4, SLC36A3, SLC38A8, SLC39A12, SLC44A3, SLC45A2, SLC47A2, SLC4A10, SLC4A11, SLC4A9, SLC5A1, SLC5A11, SLC5A12, SLC5A4, SLC6A1, SLC6A13, SLC6A14, SLC6A20, SLC6A5, SLC7A14, SLC7A2, SLC7A3, SLC7A4, SLC7A9, SLC9A2, SLC9A4, SLC9C2, SLCO1A2, SLITRK2, SMAD6, SMC1B, SMIM21, SMOC1, SMOC2, SMYD1, SNAP25, SNRPD1, SNTG2, SNX31, SOHLH1, SORBS2, SORCS1, SORCS2, SOST, SOX1, SP6, SPACA1, SPACA3, SPACA7, SPAG17, SPARCL1, SPATA3, SPATA31E1, SPATA31F1, SPATA31G1, SPDEF, SPHKAP, SPINK5, SPMAP2, SPMIP5, SPMIP6, SPO11, SPPL2C, SRD5A2, SRL, SRPX2, SSC4D, SSUH2, ST18, ST6GALNAC5, ST8SIA2, ST8SIA3, ST8SIA5, STAB2, STARD13, STEAP2, STK31, STK32A, STMN4, STOX2, STRA6, STRA8, STRC, SULT1C2, SULT4A1, SUN3, SUN5, SUSD5, SV2B, SV2C, SVEP1, SVOP, SVOPL, SYCE1, SYCP1, SYN3, SYNDIG1, SYNDIG1L, SYPL2, SYT12, SYT13, SYT14, SYT6, SYT9, SYTL5, TAF7L, TANC1, TAT, TBC1D21, TBR1, TBX1, TBX15, TBX20, TBX4, TBX5, TCP11, TDRD1, TDRD12, TDRD6, TEAD1, TEAD4, TECTB, TEKT1, TEKT3, TEKT5, TEKTL1, TENM2, TERB1, TERB2, TEX11, TEX14, TEX15, TEX35, TF, TGM4, TGM5, TGM6, TGM7, THAP10, THPO, THSD4, THSD7B, THY1, TICRR, TIE1, TIMP3, TIMP4, TINAGL1, TINCR, TIPE3, TJP1, TLCD5, TLE6, TLN2, TMC1, TMC2, TMC3, TMC7, TMEM100, TMEM125, TMEM130, TMEM132B, TMEM150C, TMEM163, TMEM171, TMEM178A, TMEM213, TMEM233, TMEM247, TMEM266, TMEM82, TMEM98, TMPRSS11D, TMPRSS12, TMPRSS2, TMPRSS4, TNC, TNFAIP6, TNN, TNNI1, TOMM7, TOPAZ1, TOX3, TP53AIP1, TPH1, TPH2, TPTE2, TRIM29, TRIM31, TRIM42, TRIM55, TRIM63, TRMT9B, TRPA1, TRPC5, TRPM1, TRPM8, TRPV3, TRPV6, TSBP1, TSKU, TSLP, TSPAN1, TTLL2, TTLL6, TUBA3E, TULP1, TULP2, TXN, TXNRD3, UBE2QL1, UBE2U, UGT3A1, UGT3A2, UMOD, UNC13A, UNC13C, UNC45B, UNC5D, UNC79, UNC80, UPK1B, UQCRB, USP29, USP43, VASH2, VAT1L, VIPR2, VN1R1, VSIG10L, VSTM2A, VSTM4, VSX2, VTCN1, VTN, VWA3A, VWA5B1, WDR31, WDR64, WDR72, WDR87, WDR88, WDR93, WEE2, WFDC3, WFDC5, WIPF3, WNK3, WNK4, WNT4, WNT8A, WNT8B, WSCD1, WSCD2, XDH, XIRP1, XIRP2, XKR5, YAP1, YBX2, YOD1, ZBBX, ZDHHC15, ZFPM2, ZMAT4, ZNF215, ZNF334, ZNF423, ZNF454, ZNF488, ZNF492, ZNF534, ZNF560, ZNF610, ZNF667, ZNF677, ZNF704, ZNF705G, ZNF750, ZNRF4, ZP1, ZP2, ZPLD1, ZSCAN5C, ZYG11A
Column: 1471-2105-16-S13-S10-S5.xlsx-Gene_trim_remDup_50-CFTR

Paper: PMC4597324 (part 4 of 10)
